Paper: PMC12141477
Gene lists read by software from the paper's tables and supplementary files (Rummagene). Names were converted to human gene symbols, whatever the organism studied; row order is not kept.

Column: 41467_2025_60329_MOESM3_ESM.xlsx-log2FC_0_5_cut_off_-_258_genes-Supplementary_Data_1_Genes_identified_by_both_HLF_overexpression_OE_and_knockout_KO_RNAseq; 41467_2025_60329_MOESM3_ESM.xlsx-log2FC_0_5_cut_off_-_258_genes-Unnamed_4
Genes (248): ACOX2, ACSM5, ADAMTS7, ADAMTSL1, ADD3, ADGRB2, AGT, AHRR, AIF1L, AJAP1, ALDH1A1, ALDH2, ALPK2, AOX1, APBA1, AQP4, ARHGAP24, ARHGAP6, ARHGDIB, ARRB1, ASTN2, ATP6V0A4, B4GALNT1, BMAL1, BMPER, BTC, C19orf33, C1orf116, C3, CA12, CALB2, CAMK1, CD44, CD82, CDCA5, CDH13, CDH6, CFH, CFI, CHST1, CHST9, CLU, CMKLR2, CNTNAP3, COL8A1, CORO1A, CPE, CPEB2, CPOX, CPT1A, CTHRC1, CTPS1, CXADR, CYB5A, DAB2, DCDC2, DEFB1, DGKG, DIRAS2, DYSF, EDN1, EFHB, EGR1, EHHADH, ELFN1, EMP1, ENPEP, ETS2, FABP5, FAH, FAM174B, FAM43A, FGFR2, FGFR3, FOLR1, FOSL1, FRMD3, G0S2, GALNT18, GBE1, GFPT2, GFRA1, GLIPR1, GMPR, GPAT3, GPR15, GPR68, GPRC5C, GRAMD1B, GUCY1A1, GUCY1B1, HACD4, HAVCR1, HIVEP3, HLA-DMB, HMGA1, HNRNPLL, HOGA1, HTRA1, ICAM2, ID3, IGF1R, IGFBP7, INHBA, IQANK1, ITGB4, ITGB6, ITIH5, KCNIP1, KCNJ16, KCNK3, KCNS3, KLHL13, KYNU, LAMB3, LBH, LBP, LONRF3, LPXN, LRATD2, LRG1, LTBP1, LYPD1, MACROD2, MAF, MAL, MAL2, MAPK10, MATN2, MCAM, MELTF, MME, MMP24, MT1E, MT1F, MTUS1, MYCL, MYLK, MYO5C, NATD1, NDRG1, NECTIN1, NEU1, NFATC2, NPC1L1, NR1H4, NRG1, NRG2, NT5E, NTNG2, NTRK3, OGDHL, OTUB2, OXTR, PAQR5, PARD6B, PDE1A, PDGFRL, PDZK1, PFKFB3, PGBD5, PHETA2, PKHD1, PLA2G4A, PLAC8, PLAT, PLBD1, PLCB4, PLXNA4, PPM1H, PREX1, PREX2, PROS1, PRRG1, PRRT3, PRTG, PTGDS, PTPN13, PTX3, RARRES2, RASAL1, RASL11A, RASSF1, REEP6, RHOB, RHOBTB1, RPS6KA2, RTN4R, S1PR1, SAMD11, SCD, SCN2A, SCNN1A, SDC2, SEMA3C, SEMA3F, SEMA5B, SEMA6D, SEMA7A, SFRP4, SH2D3A, SIGLEC15, SLC17A3, SLC29A1, SLC29A3, SLC6A6, SLC7A2, SLC7A7, SLCO4C1, SMIM24, SOCS1, SORL1, SPHK1, SPNS2, SPNS3, SPP1, SPTLC3, ST6GAL1, STAB1, STC2, SUSD4, SYNGR1, TAP2, TEF, TENM3, TGFBR3, THBD, THEMIS2, THRB, TINAGL1, TMEM158, TMEM37, TNFAIP6, TNFRSF14, TNFRSF19, TNK1, TNS1, TRABD2B, TRAF5, TRIM47, TSC22D3, TSPAN2, VAV3, VSIR, WDR62, WNT7B, WSCD1, ZNF585B
